Paper: PMC8135102
Source: Rummagene, which extracts columns of genes from supplementary tables. Genes are given as human symbols even where the study used another organism, and not in the table's order.

Column: fphar-12-609702.nxml--Target_name
Caption: targets of MI/RI were obtained from the DisGeNet databases. A total of 80 targets (**Table 2**)  Targes information of DAD anti-MI/RIMAPK3CYP2C9CYP2C8CYP3A4ARNTLCD36GATA4ITGA2BITGB3MTOROLR1S100BTNFBAXBCL2BDNFCASP3MAPK1CHATCHRNA5IL1BIL6NFKB1TP53TRPA1ABCB1CYP1A2GSK3BCCND1PPARGPTGS2BIRC5GDF15CASP8NOS2CATMMP2ADIPOQMMP9MPOPARP1SOD1SOD2AKT1BECN1FASFN1GHRLHIF1ANFKBIAPRKCERPS6KB1NFE2L2HMOX1DDIT3GCLCFABP4GCLMBCL2L1HMGCRIFNGLCATLPLTGFB1TLR4PTGS1PIK3CGF2SCN5AF10ACHEADRB2DPP4ESR1NR3C2CHRM3PDE3AHTR2ASLC6A4PON1
Genes (80): HMGCR CHRNA5 CYP3A4 BECN1 PTGS2 SLC6A4 CHRM3 NR3C2 TLR4 MTOR ITGB3 PRKCE PARP1 CYP2C9 CD36 BMAL1 BDNF F10 GCLC LCAT BCL2 MAPK3 MMP2 HIF1A FAS S100B PON1 BAX CASP8 GSK3B PDE3A HMOX1 MAPK1 HTR2A ADRB2 AKT1 CHAT PTGS1 BCL2L1 TGFB1 PIK3CG FABP4 TRPA1 NFKBIA MMP9 SOD2 F2 OLR1 DPP4 SCN5A DDIT3 GDF15 CCND1 MPO GATA4 RPS6KB1 LPL ITGA2B ACHE IL6 CASP3 NOS2 TNF NFE2L2 BIRC5 CAT NFKB1 ABCB1 IL1B GCLM CYP2C8 ESR1 TP53 FN1 IFNG GHRL SOD1 CYP1A2 ADIPOQ PPARG
